Paper: PMC9869058
Source: Rummagene, which extracts columns of genes from supplementary tables. Genes are given as human symbols even where the study used another organism, and not in the table's order.

Column: Table4.xlsx-Blad1-Unnamed_2
Genes (38): ANKRD26, APOA2, APOE, BDP1, C2CD2L, CD83, CDK13, CIITA, DNAH6, ELK4, FLG, FNDC4, FUT6, GADD45B, GATC, GJB1, GNB5, HMGCS1, IGF2BP2, KDM3B, KDM7A, LTBR, MAP3K13, MYT1, NFE2L3, NOC2L, PDS5A, PITX3, PLD5, RPL27, RUNX1T1, SCN8A, SF3B2, SNAP25, SNRNP70, SUOX, TMCC1, ZBTB22

Column: Table5.xlsx-Blad1-Unnamed_1
Genes (15): APOA2, C2CD2L, CIITA, ELK4, FLG, FNDC4, GADD45B, HMGCS1, KDM3B, NFE2L3, PDS5A, SCN8A, SNAP25, SUOX, TMCC1

Column: Table3.xlsx-Sheet1-Unnamed_2
Genes (273): ABHD16A, ACACA, ACTN1, ACTRT3, ADGRB3, AGO1, ALG8, AMBP, AMDHD2, ANKRD26, ANXA2, APOA2, APOE, APOH, ARG1, ARL2BP, ARPC2, ARPC3, ASB9, ATAD3B, ATF7, ATP5F1A, ATP5PB, BANP, BDP1, BNIPL, BOD1L1, C1QC, C2CD2L, C4BPA, CALML5, CAMK1, CAPZB, CBLB, CCDC78, CCL21, CCNI2, CD83, CD84, CDC16, CDK13, CENPA, CEP63, CFAP221, CFL1, CIITA, COMP, CRB2, CSRNP1, CTBP1, CXCL16, CYYR1, DBN1, DDIAS, DDX3X, DDX3Y, DEK, DHRS11, DNAH6, DNAJC17, DSC3, DSP, EFHC1, EGR1, EIF2A, EIF3A, ELAC2, ELK4, ELOA2, F10, FABP5, FAM174C, FAM76B, FARSB, FBXO11, FCRL2, FLG, FLNA, FMN2, FNBP4, FNDC4, FUT6, GABRA5, GADD45B, GAPDH, GATC, GEMIN5, GGA3, GJB1, GNA13, GNAT1, GNB5, GPR153, GPT, GSS, GTF2I, H1-5, HDAC3, HHIPL1, HK1, HMG20B, HMGA1, HMGCS1, HOXB5, HSP90AA1, HSP90AB1, HSPA8, HSPB1, HSPB3, IGF2BP2, IL38, IL6R, JUP, KDM3B, KDM7A, KIT, KLRF2, KMT5B, LDHA, LDHB, LTBR, LTV1, LYZ, MAP2K7, MAP3K13, MAP3K6, MAP3K7, MAPK8IP2, MBD5, METTL5, MNT, MOAP1, MPHOSPH8, MPO, MRPL13, MYT1, NDUFAF5, NELFA, NFAT5, NFE2L3, NID1, NIP7, NKG7, NOC2L, NOSIP, NPM1, NR1H3, NR6A1, NRG1, NSMCE1, NSUN2, NXN, OAS3, PAIP2, PARL, PARM1, PDE6B, PDPK1, PDS5A, PDSS1, PDZD7, PEX10, PEX5, PFKFB1, PIAS1, PIK3IP1, PITX3, PKM, PLD5, PLEKHO1, PLPPR3, PLRG1, PNISR, POLR3F, POLR3H, POU2AF1, PRDX1, PRKAG1, PRPF19, PSMB11, RAB11FIP5, RAD51C, RAG2, RARG, RBM12, RBM14, RBP1, RBP2, RBP3, RBP4, RBP5, RBP7, RCAN3, RFXAP, RGS3, RIMKLB, RO60, RPL13, RPL13A, RPL14, RPL15, RPL18, RPL23A, RPL27, RPL27A, RPL3, RPL34, RPL36, RPL4, RPL6, RPL7, RPL8, RPLP0, RPLP2, RPS13, RTP1, RUNX1T1, SCN8A, SF3B2, SHISA6, SLC24A5, SLC35G1, SLC36A1, SLC39A12, SLC7A11, SLC7A8, SNAP25, SNAPC2, SNAPC4, SNRNP70, SNRPA, SNRPC, SNRPD1, SNRPD2, SNRPD3, SSB, STATH, STK10, SUOX, TAF9B, TANK, TARBP2, TCEA2, TECR, TFDP3, TGM3, THRA, TKT, TMC2, TMCC1, TMEM131L, TNNC1, TPO, TRAP1, TRDMT1, TSN, TSR2, TUBGCP3, USP11, VIM, VTN, ZBTB22, ZBTB4, ZBTB7B, ZC3H12C, ZFP36L2, ZFP69B, ZNF397, ZNF532, ZNF581, ZRANB3, ZSCAN18, ZSCAN9

Column: fped-10-1091308.nxml--Gene
Caption: remained significantly different, all of them higher in patients with uveitis (Figure 3B and **Table 4**)  List of antigens significantly different in JIA patients with and without uveitisKDM3BPDS5AAPOA2ELK4TMCC1SNAP25CIITANFE2L3ENO1aFNDC4HMGCS1SCN8ASUOXC2CD2LFLGPPIAaGADD45B
Genes (17): APOA2, C2CD2L, CIITA, ELK4, ENO1, FLG, FNDC4, GADD45B, HMGCS1, KDM3B, NFE2L3, PDS5A, PPIA, SCN8A, SNAP25, SUOX, TMCC1

Column: Table2.xlsx-Sheet1-Supplementary_table_2_Proteins_found_in_IP
Genes (127): A1BG, ABCB9, ACTN1, ACTR2, AFM, AGT, AHSG, ALDOA, AMBP, ANXA2, APOA2, APOA4, APOB, APOC1, APOC3, APOE, APOH, APOL1, ARG1, ARPC1A, ARPC2, ARPC3, ATAD3B, C4A, C4B, C4BPA, CALML5, CAPZA1, CAPZB, CCDC73, CELSR2, CFB, CFL1, DCDC1, DSP, EEF1A1, ENO1, F13A1, F13B, F2, FABP5, FBXO11, FCGBP, FLG, FLG2, FLNA, FLOT1, FLOT2, GAPDH, H1-4, H2BC12, HK1, HMGA1, HP, HRG, HSP90AA1, HSPA8, HSPB1, ITIH1, ITIH2, ITIH4, JUP, KEL, KNG1, KRT27, LDHA, LYZ, MAPK8IP2, MARS1, NPM1, ORM1, ORM2, PF4V1, PGK1, PHB2, PKM, PLEC, PON1, PPIA, PRDX1, RAB11FIP5, RO60, RPL12, RPL13, RPL13A, RPL14, RPL15, RPL18, RPL23A, RPL27, RPL27A, RPL3, RPL34, RPL39, RPL4, RPL6, RPL7, RPL8, RPLP1, RPLP2, RPS13, S100A7, S100A8, SERPINA3, SERPINC1, SERPIND1, SERPINF2, SERPING1, SLC25A5, SLC3A2, SLC4A1, SNRNP70, SNRPB, SNRPD1, SPTA1, SPTB, SSB, STATH, TKT, TTR, TUBB2A, TUBB4B, USP7, VIM, VTN, VWF, YWHAE

Column: Table1.xlsx-Blad1-Unnamed_1
Genes (310): ACACA, ACBD7, ADGRB3, ADRA2A, AGO1, ALAS1, ALDH3B2, ALG8, AMDHD2, AMHR2, ANKRD26, AQP5, ARFGEF2, ARFIP2, ARHGAP20, ARL13B, ARL2BP, ARSB, ASB9, ASMT, ASPRV1, ATF3, ATF7, BANP, BDP1, BIN2, BNIP5, BNIPL, BOD1L1, BRINP1, BTBD18, C10orf71, C19orf73, C2CD2L, C6orf163, CACUL1, CAMK1, CAMLG, CAPN12, CASKIN2, CATSPERT, CCDC78, CCDC82, CCDC88A, CCL21, CCNI2, CD83, CD84, CDC16, CDH15, CDK12, CDK13, CEACAM7, CEP63, CFAP221, CHRND, CHRNE, CIITA, CNTN4, CRB2, CRELD1, CSRNP1, CXCL16, CYP26B1, CYYR1, DBN1, DDIAS, DDR1, DDX3X, DDX3Y, DEPDC4, DHRS11, DIP2B, DNAAF6, DNAH6, DNAJC17, DNHD1, DSC3, EFHC1, EGR1, EIF2A, EIF3A, ELAC2, ELF4, ELK4, ELOA2, EPB42, EVI5L, FABP5, FAM174C, FAM184A, FARSB, FAT4, FCRL2, FMN2, FNBP4, FNDC4, FUT6, GABRA5, GADD45B, GATC, GEMIN5, GGA3, GJB1, GNAT1, GNAT3, GNB5, GPR45, GPT, GSS, GTF2I, GTPBP3, HCN4, HDIP1, HECTD2, HHIPL1, HMG20B, HOXB5, HSPB3, IGF2BP2, IL38, INPPL1, INSL4, INSL5, ITGAD, ITPR2, JMJD1C, JPH4, KCNQ2, KDM3B, KDM7A, KLK13, KLRF2, KMT5B, KRTAP17-1, KSR2, KXD1, LINGO3, LRRN4CL, LTBR, LTV1, LY6G6D, LYSMD2, MAGEA10, MAP3K13, MAP3K6, MBD5, MCHR1, METTL5, MEX3C, MNT, MPHOSPH8, MRPL13, MSS51, MTUS1, MUSK, MYT1, NCOA5, NDUFAF5, NEDD4, NEK1, NELFA, NFAT5, NFE2L3, NGEF, NIP7, NOC2L, NOSIP, NPTX1, NR1H3, NSMCE1, NSUN2, NT5C1A, NTAQ1, NXN, OAS3, OR51B5, OR8S1, PACSIN1, PAIP2, PARM1, PCBD1, PDE4C, PDE6B, PDPK1, PDS5A, PDSS1, PDYN, PDZD7, PERM1, PEX13, PFKFB1, PIAS1, PIK3IP1, PITX3, PLD5, PLPPR3, PLRG1, PNISR, POC5, POLR3F, POLR3H, POU2AF1, PPP3CA, PRKAG1, PRPF19, PSMB11, PSMC3IP, PTGR2, PTPRS, RAD51C, RAG2, RARG, RASA1, RBM12, RCAN3, RECK, REEP1, RFXAP, RGS14, RGS3, RIMKLB, RNF41, RPL36, RSRP1, RTP1, RUFY1, RUNX1T1, RWDD3, S100A3, SANBR, SCN8A, SF3B2, SHISA3, SHISA6, SLC22A12, SLC24A5, SLC27A4, SLC30A5, SLC34A2, SLC35G1, SLC36A1, SLC39A12, SLC7A11, SLC7A8, SLC9A3, SNAP25, SNAPC2, SNAPC4, SNX6, SOS2, SPATA12, SPATA16, SPECC1, SUOX, TAF9B, TAMM41, TANK, TARBP2, TBC1D9B, TCEA2, TCP11, TEKT4, TEX9, TFDP3, TLCD4, TM4SF20, TMC2, TMCC1, TMEM117, TMEM131L, TMEM143, TMEM169, TMEM44, TP53I11, TPO, TRAPPC4, TRDMT1, TRIM44, TSC1, TSKS, TSLIG2, TSN, TSPAN2, TSR2, TTC31, UBE3A, UCP2, UNC93A, USP11, WDR1, WDR17, WWC3, XPNPEP2, XPR1, ZBTB22, ZBTB4, ZBTB7B, ZC3H12C, ZFP69B, ZFYVE28, ZNF397, ZNF532, ZNF541, ZNF581, ZNF669, ZNF688, ZRANB3, ZSCAN18, ZSCAN9
